Source: Rummagene, which extracts columns of genes from supplementary tables. Genes are given as human symbols even where the study used another organism, and not in the table's order.

Genes (19): NBPF20 CCDC27 ASTN1 HRNR CYP4X1 OBSCN PPIAL4H FCRL5 EXTL2 ADIPOR1 ATAD3B AJAP1 LRRC8C THBS3 KIF21B INPP5B STPG1 NUDT4B PIK3C2B
Column: fmolb-12-1605117.nxml-TABLE_6-Gene

Paper: PMC12270881
